Paper: PMC9768221
Source: Rummagene, which extracts columns of genes from supplementary tables. Genes are given as human symbols even where the study used another organism, and not in the table's order.

Column: DataSheet2.DOCX-0-Gene
Caption: Click here for additional data file
Genes (16): MYO15A, TMPRSS3, PCDH15, SOX10, COL11A2, CDH23, HARS2, POLD1, POU3F4, USH2A, TRIOBP, PTPN11, MITF, LOXHD1, MPZL2, GJB2

Column: DataSheet2.DOCX-1-Gene
Caption: Click here for additional data file
Genes (15): LOXHD1, TRIOBP, TMPRSS3, PCDH15, USH2A, MYO15A, PTPN11, POU3F4, MPZL2, COL11A2, SOX10, HARS2, POLD1, MITF, CDH23
